Paper: PMC12278642 (part 2 of 3)
Gene lists read by software from the paper's tables and supplementary files (Rummagene). Names were converted to human gene symbols, whatever the organism studied; row order is not kept.

Column: 12964_2025_2361_MOESM3_ESM.xlsx-protein_DE_EVs_A375-Unnamed_13
Genes (1832): AACS, AAMP, AAR2, AARS2, AARSD1, AATF, ABCB6, ABCE1, ABCF1, ABCF2, ABCG2, ACAA2, ACACA, ACADM, ACADSB, ACADVL, ACBD3, ACIN1, ACLY, ACO1, ACO2, ACOT2, ACOT9, ACP2, ACSF3, ACSL1, ACSL3, ACTC1, ACTL6A, ACTR10, ACTR1A, ADAMTS12, ADAMTSL1, ADAR, ADD2, ADK, ADNP, AFG2A, AFG3L2, AGRN, AGTRAP, AIFM1, AIFM2, AIMP1, AIMP2, AIP, AJUBA, AK3, AK4, AKAP17A, AKAP8, AKAP8L, AKT1S1, ALCAM, ALDH18A1, ALDH1B1, ALDH2, ALDH3A2, ALDH7A1, ALPP, ANAPC5, ANGPTL2, ANKHD1, ANKRD28, ANKZF1, ANPEP, ANTXR1, ANXA6, ANXA7, AP3B1, AP3D1, AP3M1, AP3S1, AP5S1, APEX1, API5, APMAP, APOBEC3C, APOBEC3D, APOBEC3F, APOBEC3G, APOL2, APRT, APTX, AQR, ARAP1, ARCN1, ARFGAP2, ARFGEF1, ARFGEF2, ARFIP2, ARGLU1, ARHGAP18, ARHGEF10, ARID1A, ARL1, ARL2, ARL4C, ARL6IP4, ARL6IP5, ARL8A, ARL8B, ARMC8, ARPC1B, ARRB1, ARRDC1, ASCC2, ASCC3, ASH2L, ASPH, ATE1, ATG16L1, ATG5, ATG7, ATIC, ATL2, ATL3, ATP11B, ATP2C1, ATP6AP1, ATP6V0A2, ATP6V0D1, ATP6V1B2, ATP6V1C1, ATP6V1D, ATP6V1E1, ATP6V1G1, ATP6V1H, ATR, ATRX, ATXN10, ATXN2, ATXN2L, AUP1, B4GAT1, BABAM2, BAG2, BAG6, BASP1, BAZ1A, BAZ1B, BAZ2A, BCAP29, BCAS2, BCCIP, BCLAF1, BECN1, BIRC6, BMP1, BMS1, BOP1, BPNT2, BRAT1, BRCC3, BRIX1, BTAF1, BTF3, BTF3L4, BUB3, BYSL, BZW1, C11orf98, C17orf75, C8orf33, CAD, CAMK2D, CAMK2G, CAPN2, CAPRIN1, CARM1, CASP1, CASP4, CASP8, CAV1, CAV2, CAVIN1, CAVIN2, CAVIN3, CBX3, CBX5, CCAR1, CCAR2, CCDC22, CCDC47, CCDC6, CCDC80, CCDC86, CCDC93, CCN1, CCNK, CCNL1, CCT2, CCT3, CCT4, CCT5, CCT6A, CCT7, CCT8, CCZ1B, CD274, CD2BP2, CDC40, CDC42BPB, CDC5L, CDC73, CDCP1, CDK11B, CDK12, CDK13, CDK2AP2, CDK5RAP3, CDK9, CDKN2AIP, CEBPZ, CERS2, CHAMP1, CHD1, CHD1L, CHD3, CHD4, CHERP, CHLSN, CHMP4C, CLIP2, CLNS1A, CLPB, CLPP, CLPX, CLTA, CLTB, CLTC, CLU, CLUH, CMAS, CMSS1, CNDP2, CNOT1, CNOT10, CNOT11, CNOT2, CNOT9, COG1, COG2, COG3, COG4, COG5, COG6, COG7, COG8, COL12A1, COL5A2, COL8A1, COMMD2, COMT, COPA, COPB1, COPB2, COPE, COPG1, COPG2, COPS2, COPS4, COPS6, COPS7A, COPZ1, CORO2A, CPD, CPNE1, CPS1, CPSF1, CPSF2, CPSF3, CPSF4, CPSF6, CPSF7, CPT2, CRELD2, CRNKL1, CS, CST3, CSTF1, CSTF2, CSTF3, CT45A10, CT45A8, CTAG1A, CTBP1, CTBP2, CTCF, CTDP1, CTDSPL2, CTNNBL1, CTPS1, CTR9, CTSB, CTTNBP2NL, CTU2, CUL2, CUL4B, CUL7, CWC15, CWC22, CYB5A, CYB5B, CYB5R1, CYB5R3, DAB2, DAGLB, DAP3, DARS1, DARS2, DAZAP1, DBR1, DCAF8, DCTN1, DCTN3, DCUN1D5, DCXR, DDB1, DDB2, DDOST, DDX1, DDX17, DDX18, DDX20, DDX21, DDX23, DDX24, DDX27, DDX31, DDX39A, DDX39B, DDX41, DDX42, DDX46, DDX47, DDX49, DDX5, DDX50, DDX52, DDX54, DDX55, DDX56, DDX59, DDX60, DECR1, DEK, DENND4A, DENND6A, DGKA, DHCR7, DHX16, DHX29, DHX30, DHX35, DHX37, DHX38, DHX8, DHX9, DIABLO, DICER1, DIDO1, DIMT1, DIS3, DKC1, DKK1, DNAAF10, DNAAF5, DNAH5, DNAJA3, DNAJB12, DNAJB14, DNAJC10, DNAJC13, DNAJC2, DNAJC8, DNASE2, DNM1L, DNMT1, DNPEP, DNTTIP2, DOCK11, DOCK2, DPAGT1, DPF2, DPH5, DPM3, DPYSL2, DPYSL3, DRAP1, DRG1, DRG2, DTYMK, DUS3L, DYNC1H1, DYNC1LI1, DYNC1LI2, DYSF, EARS2, EBNA1BP2, ECE1, ECI2, ECPAS, EDIL3, EEA1, EED, EEF1A2, EEF1B2, EEF1D, EEF1E1, EEF1G, EEFSEC, EFL1, EFTUD2, EGFR, EHD2, EIF2AK2, EIF2B2, EIF2B3, EIF2B4, EIF2B5, EIF2D, EIF2S1, EIF2S2, EIF2S3, EIF3A, EIF3B, EIF3C, EIF3E, EIF3F, EIF3H, EIF3I, EIF3K, EIF3L, EIF3M, EIF4A3, EIF4G1, EIF4G2, EIF4G3, EIF5B, EIF6, ELAC2, ELAVL1, ELMO2, ELP1, ELP2, ELP3, EMC1, EMC2, EMG1, EP300, EPHX1, EPPK1, EPRS1, EPS8L2, ERCC2, ERCC3, ERGIC3, ERH, ERI1, ERLIN1, ERO1A, ESYT1, ETFA, ETHE1, EWSR1, EXOC1, EXOC2, EXOC3, EXOC4, EXOC5, EXOC6, EXOC6B, EXOC7, EXOC8, EXOSC1, EXOSC10, EXOSC2, EXOSC3, EXOSC4, EXOSC5, EXOSC6, EXOSC7, EXOSC8, EXOSC9, F2R, FAM120A, FAM3C, FAM43A, FAM50A, FAM91A1, FANCD2, FARSB, FAS, FASTKD2, FASTKD4, FBL, FCHSD2, FDFT1, FDXR, FECH, FEN1, FGFBP3, FHIP2A, FHL2, FIP1L1, FKBP15, FKBP2, FKBP5, FLAD1, FLII, FLNB, FMNL1, FMR1, FNDC3A, FOSL1, FOXK1, FRG1, FRYL, FSTL1, FTH1, FTO, FTSJ3, FUBP1, FUS, FXR1, FXR2, FYCO1, GABPA, GALE, GALK1, GALNT1, GALNT7, GANAB, GAR1, GART, GATAD2B, GBF1, GCN1, GDA, GEMIN2, GEMIN4, GEMIN5, GEMIN6, GEMIN8, GET3, GET4, GFM1, GFM2, GFPT1, GFPT2, GFUS, GID8, GLG1, GLIPR1, GLMN, GLS, GLYR1, GMDS, GMPPA, GMPPB, GMPR2, GMPS, GNL2, GNL3, GOLGA3, GOLGA4, GOLIM4, GOLM1, GOLM2, GOPC, GORASP1, GPKOW, GPR107, GPR108, GPX8, GRAMD1B, GRN, GSDME, GSPT1, GSTK1, GTF2F1, GTF2F2, GTF2H2C, GTF2H3, GTF2H4, GTF2I, GTF3C1, GTF3C2, GTF3C3, GTF3C4, GTF3C5, GTPBP1, GTPBP4, GTPBP6, GYS1, H2AC4, H2AX, H2AZ1, HACL1, HACL2, HADHA, HADHB, HAT1, HCCS, HCFC1, HDAC1, HDAC2, HDGF, HDGFL2, HDHD5, HDLBP, HEATR1, HEATR3, HEATR5B, HEATR6, HECTD1, HECTD3, HELZ2, HERC2, HERC4, HERC5, HEXIM1, HGH1, HIKESHI, HINT3, HIRA, HMGA1, HMGA2, HMGB1, HMGB2, HMGCS1, HMOX2, HNRNPA0, HNRNPA1, HNRNPA2B1, HNRNPA3, HNRNPAB, HNRNPC, HNRNPD, HNRNPDL, HNRNPF, HNRNPH1, HNRNPH2, HNRNPH3, HNRNPK, HNRNPL, HNRNPLL, HNRNPM, HNRNPR, HNRNPU, HNRNPUL1, HNRNPUL2, HOOK3, HP1BP3, HRH1, HS1BP3, HSD17B10, HSD17B12, HSDL2, HSPA14, HSPA4L, HSPA9, HSPB1, HSPB8, HSPE1, HTATIP2, HTATSF1, HTT, HUWE1, HYOU1, IARS1, IARS2, IDH3A, IDH3B, IDH3G, IFI16, IFIH1, IFIT1, IFIT2, IFIT3, IFRD2, IGF2BP1, IGF2BP3, IGF2R, IK, IKBIP, IL18, IL7R, ILF2, ILF3, ILK, ILKAP, IMP4, IMPACT, IMPDH1, IMPDH2, INPPL1, INTS1, INTS13, INTS2, INTS3, INTS4, INTS5, INTS7, INTS8, IPO4, IPO8, IRF2BP1, IRF2BP2, IRF2BPL, ISG15, ISG20L2, ITGA2, ITGB2, ITGB4, ITGB5, ITPK1, ITPR3, IVD, IWS1, JTB, KARS1, KDM1A, KDSR, KHDRBS1, KHSRP, KIF13A, KIF18A, KIF3B, KIF5A, KIF5B, KLC1, KLC2, KLC4, KLHDC4, KMT2A, KNOP1, KNTC1, KRI1, KRR1, KTI12, KTN1, KYNU, L1CAM, LAMA5, LAMP1, LAMTOR1, LARP1, LARP7, LARS1, LARS2, LAS1L, LBR, LCLAT1, LEO1, LGALS3BP, LIG1, LIG3, LLPH, LMAN1, LMBRD2, LMNA, LMNB1, LMNB2, LMO7, LNPEP, LONP1, LPAR1, LPXN, LRP1, LRPAP1, LRPPRC, LRRFIP1, LSG1, LSM12, LSM4, LSM6, LSM8, LSS, LTN1, LUC7L, LUC7L2, LUC7L3, LYAR, LYPD3, M6PR, MACROD1, MACROH2A1, MAD1L1, MAEA, MAGEB2, MAGEC2, MAIP1, MAK16, MALT1, MAN2A1, MANF, MAP1B, MAP1S, MAP4, MAP7D1, MARS1, MAT2A, MATR3, MAU2, MBD3, MBOAT7, MCCC1, MCM2, MCM3, MCM4, MCM5, MCM6, MCM7, MCMBP, MDK, MDN1, ME2, MED1, MED12, MED15, MED16, MED17, MED20, MED22, MED23, MED24, MED27, MED28, MED29, MED8, MEN1, MEPCE, MET, METTL1, METTL16, METTL3, MFAP1, MGST1, MID1, MIER1, MIOS, MKI67, MKRN2, MLST8, MME, MMS19, MOB2, MOCOS, MOGS, MON1B, MON2, MORF4L1, MORF4L2, MPHOSPH10, MPST, MRE11, MRPL1, MRPL11, MRPL17, MRPL19, MRPL24, MRPL39, MRPL43, MRPL46, MRPL48, MRPS11, MRPS16, MRPS25, MRPS27, MRPS30, MRRF, MRTO4, MSH2, MSH3, MSH6, MSTO1, MTA1, MTA2, MTA3, MTDH, MTHFD1, MTHFD1L, MTHFD2, MTOR, MTREX, MTRR, MVP, MX1, MX2, MYBBP1A, MYCBP, MYCBP2, MYEF2, MYH6, MYOF, MYPN, NAA10, NAA11, NAA15, NAA16, NAA30, NAA35, NACA, NACC1, NADK2, NADSYN1, NAE1, NAMPT, NANS, NARS1, NARS2, NAT10, NBN, NCAPD2, NCAPG, NCBP1, NCBP2, NCEH1, NCKAP5L, NCKIPSD, NCLN, NCOA5, NDUFA5, NDUFS1, NDUFS2, NDUFS3, NDUFS8, NDUFV1, NEDD4L, NELFA, NELFB, NELFE, NEMF, NEXN, NFIB, NFIC, NFKB2, NFS1, NFXL1, NGDN, NHLRC2, NHP2, NIFK, NIP7, NIPSNAP1, NIPSNAP2, NKAP, NKRF, NMD3, NMT1, NMT2, NNMT, NNT, NOAZFP, NOB1, NOC2L, NOC3L, NOC4L, NOG, NOL10, NOL11, NOL6, NOL9, NOLC1, NOM1, NOMO1, NONO, NOP14, NOP16, NOP2, NOP56, NOP58, NOSIP, NPC1, NPC2, NPM1, NPM3, NR2F2, NRP1, NSDHL, NSF, NSMCE1, NSMCE2, NSMCE3, NSMCE4A, NSUN2, NT5E, NTPCR, NUB1, NUCKS1, NUCLEOLIN, NUDCD1, NUDT21, NUFIP2, NUMA1, NUP107, NUP155, NUP205, NVL, NXF1, OAS3, OASL, OAT, OBSL1, OGA, OGDH, OGFOD1, OGT, OPA1, ORC2, OSBPL1A, OSBPL3, OSBPL8, OSGEP, OTUD4, OXCT1, OXSR1, PAAF1, PABPC1, PABPN1, PAF1, PAIP1, PAK1IP1, PALLD, PAPSS1, PARN, PARP1, PARP4, PAXBP1, PBRM1, PCDH7, PCK2, PCM1, PCNP, PCOLCE2, PCYOX1, PCYT1A, PCYT2, PDCD11, PDCD4, PDCL3, PDE1C, PDHA1, PDHB, PDLIM1, PDP1, PDPK1, PDS5A, PDS5B, PDXDC1, PDZRN3, PELO, PELP1, PES1, PFKFB3, PFKL, PFKM, PFKP, PGAM5, PGRMC1, PGRMC2, PHC2, PHF14, PHF5A, PHF6, PHIP, PHKA1, PHKB, PI4K2A, PI4KB, PIK3C2A, PIK3C3, PIK3R2, PIK3R4, PIP4P1, PITRM1, PKP2, PLD3, PLEC, PLEKHF1, PLOD1, PLOD2, PLRG1, PLXNA2, PM20D2, PML, PMM1, PMPCA, PMPCB, PNKP, PNMA2, PNN, PNO1, PNPLA6, PNPT1, PODXL, POGZ, POLD1, POLD2, POLDIP2, POLDIP3, POLR1A, POLR1B, POLR1C, POLR1D, POLR1E, POLR1F, POLR1G, POLR2A, POLR2B, POLR2E, POLR2H, POLR2L, POLR3A, POLR3B, POLR3C, POLR3E, POP1, POP4, POR, PPA2, PPAN, PPIL4, PPM1G, PPME1, PPP1R10, PPP1R8, PPP2CB, PPP4C, PPP4R1, PPP4R3A, PPP6C, PPP6R1, PPP6R3, PRIM1, PRIM2, PRKCI, PRKD2, PRKDC, PRKRA, PRMT1, PRMT5, PRP4K, PRPF19, PRPF3, PRPF31, PRPF38A, PRPF38B, PRPF4, PRPF40A, PRPF6, PRPF8, PRPS1, PRRC2A, PRRC2C, PRSS23, PSIP1, PSMB10, PSMB9, PSMC1, PSMC2, PSMC3, PSMC4, PSMC5, PSMC6, PSMD1, PSMD10, PSMD11, PSMD12, PSMD13, PSMD14, PSMD2, PSMD3, PSMD4, PSMD6, PSMD7, PSMD8, PSME3, PSME4, PSPC1, PTBP1, PTER, PTGES2, PTPN1, PTPN12, PTPRK, PTTG1IP, PUF60, PUM2, PUM3, PURA, PURB, PUS1, PUS7, PWP1, PWP2, PYCR3, QARS1, QKI, QSOX1, QSOX2, RAB11FIP5, RAB27B, RAB3GAP1, RAB3GAP2, RAB6A, RABGAP1, RABGGTA, RABL6, RACK1, RAD18, RAD21, RAD50, RAF1, RAI14, RALGAPB, RALY, RAMAC, RAN, RANBP10, RANBP2, RAPH1, RARS1, RB1, RBBP5, RBBP7, RBCK1, RBFOX1, RBM10, RBM12, RBM14, RBM15, RBM17, RBM19, RBM25, RBM26, RBM28, RBM34, RBM39, RBM4, RBMS1, RBMX, RBMX2, RCC1, RCL1, RCN1, RDH11, RDH13, RECQL, REEP5, REPIN1, REPS1, RETSAT, RFC1, RFC2, RFC3, RFC4, RFC5, RFTN1, RFX5, RIC8A, RIGI, RIN1, RING1, RINT1, RIOK1, RIOK2, RNASEH2B, RNF20, RNF213, RNF40, RNGTT, RNH1, RNMT, RNPS1, RPA1, RPA2, RPAP1, RPF2, RPL10, RPL10A, RPL11, RPL12, RPL13, RPL13A, RPL14, RPL15, RPL17, RPL18, RPL18A, RPL19, RPL21, RPL22, RPL22L1, RPL23, RPL23A, RPL24, RPL26, RPL26L1, RPL27, RPL27A, RPL28, RPL29, RPL3, RPL30, RPL31, RPL32, RPL34, RPL35, RPL35A, RPL36, RPL36A, RPL36AL, RPL37A, RPL38, RPL4, RPL5, RPL6, RPL7, RPL7A, RPL7L1, RPL8, RPL9, RPLP0, RPLP1, RPLP2, RPP14, RPP30, RPP40, RPRD1A, RPRD1B, RPS10, RPS11, RPS12, RPS13, RPS14, RPS15, RPS15A, RPS16, RPS17, RPS18, RPS19, RPS2, RPS20, RPS21, RPS23, RPS24, RPS25, RPS26, RPS27, RPS27A, RPS27L, RPS28, RPS3, RPS3A, RPS4X, RPS5, RPS6, RPS7, RPS8, RPS9, RPSA, RPTOR, RRAGA, RRBP1, RRM2B, RRP1, RRP12, RRP15, RRP1B, RRP7A, RRP8, RRP9, RRS1, RSL1D1, RTCB, RTKN, RTN3, RTN4, RTRAF, RUFY1, RUVBL1, RUVBL2, SACM1L, SACS, SAE1, SAFB, SAFB2, SAMHD1, SAP130, SAP18, SAR1A, SAR1B, SARNP, SARS1, SARS2, SART1, SART3, SBNO1, SCAF1, SCARB2, SCD, SCRN2, SDHA, SDHB, SEC13, SEC16A, SEC23A, SEC23IP, SEC24B, SEC31A, SEC62, SEC63, SEH1L, SEMA3D, SEMA3F, SENP3, SERBP1, SERPINB2, SERPINH1, SET, SETD1A, SETD3, SETD7, SF1, SF3A1, SF3A2, SF3A3, SF3B1, SF3B2, SF3B3, SF3B4, SF3B5, SF3B6, SFPQ, SHMT2, SIN3A, SKIC2, SKIC3, SKIC8, SLC12A4, SLC1A3, SLC30A1, SLC35B2, SLC35F6, SLC9A6, SLFN5, SLIRP, SLTM, SMARCA2, SMARCA4, SMARCA5, SMARCAD1, SMARCC1, SMARCC2, SMARCD1, SMARCD2, SMARCD3, SMARCE1, SMC1A, SMC2, SMC3, SMC4, SMC5, SMC6, SMG1, SMG8, SMOC1, SMU1, SND1, SNRNP200, SNRNP40, SNRNP70, SNRPA, SNRPA1, SNRPB, SNRPB2, SNRPC, SNRPD1, SNRPD2, SNRPD3, SNRPF, SNU13, SNW1, SNX2, SNX6, SNX8, SNX9, SOD2, SON, SP1, SP100, SP3, SPATS2, SPOUT1, SPR, SPTAN1, SPTBN1, SPTBN2, SPTLC1, SREK1, SRP14, SRP19, SRP54, SRP68, SRP72, SRPK1, SRPK2, SRPRA, SRRM1, SRRM2, SRRT, SRSF1, SRSF10, SRSF11, SRSF2, SRSF3, SRSF4, SRSF5, SRSF6, SRSF7, SRSF9, SSB, SSBP1, SSR1, SSRP1, STAG1, STARD9, STAT1, STAT3, STAT6, STAU1, STAU2, STEAP3, STK39, STRN, STX5, STX6, STX7, SUB1, SUCLA2, SUCLG1, SUCLG2, SUGP2, SUGT1, SULT1A3, SUPT16H, SUPT5H, SUPT7L, SURF6, SUSD2, SWAP70, SYMPK, SYNCRIP, SYNGR2, SYNJ2BP, SYPL1, TAF15, TAF6, TAP1, TAPBP, TARDBP, TARS1, TASOR, TBC1D2, TBC1D5, TBC1D9B, TBCD, TBL2, TBL3, TCEA1, TCERG1, TCF25, TCIRG1, TCOF1, TCP1, TCP11L1, TELO2, TEP1, TES, TEX10, TFAM, TFAP2C, TFB1M, TFB2M, TFIP11, TFPI, TFPI2, TFRC, TGFBR2, TGM2, TGOLN2, THADA, THBS1, THOC1, THOC2, THOC3, THOC5, THOC6, THOC7, THRAP3, THSD4, THTPA, THUMPD1, THUMPD3, TIAL1, TIMM50, TINAGL1, TLE1, TM9SF1, TM9SF2, TM9SF3, TM9SF4, TMA16, TMCO1, TMED7, TMED9, TMEM165, TMEM192, TMEM205, TMEM214, TMEM245, TMEM33, TMEM41A, TMEM43, TMEM63B, TMEM87A, TMEM87B, TMPO, TMX3, TNFAIP3, TNFRSF11B, TOE1, TOMM20, TOMM34, TOMM70, TOP1, TOP2A, TOP2B, TOP3B, TOX4, TP53BP1, TPP1, TPR, TRA2A, TRA2B, TRAP1, TRAPPC11, TRAPPC13, TRAPPC6B, TRAPPC8, TRAPPC9, TRIM21, TRIM22, TRIM24, TRIM25, TRIM26, TRIM28, TRIM3, TRIM33, TRIM38, TRIM56, TRIP13, TRIP4, TRIR, TRMT1, TRMT10C, TRMT2A, TRMT5, TRMT6, TRMT61A, TRPV2, TRRAP, TSFM, TSLIG3A, TSLIG3B, TSPAN5, TSR1, TSR3, TST, TTC27, TTI1, TTI2, TTLL12, TTN, TUBA1A, TUBA1C, TUBAL3, TUBB2A, TUBB3, TUBB4A, TUBB6, TUBG1, TUBGCP2, TUBGCP3, TUBGCP4, TUBGCP5, TUFM, TXLNA, TXLNG, TXNDC5, U2AF1, U2AF2, U2SURP, UBA2, UBA3, UBA6, UBAP2, UBE2E1, UBE2E2, UBE2O, UBE3C, UBE4A, UBR2, UBR4, UBR5, UBTF, UCK2, UFL1, UFSP2, UGDH, UGGT1, UHRF1, UNC13D, UPF1, UPF2, URB1, URGCP, USO1, USP10, USP15, USP19, USP24, USP34, USP39, USP4, USP47, USP7, USP9X, UTP11, UTP15, UTP20, UTP23, UTP3, UTP4, UTP6, VAC14, VAMP8, VAPA, VARS1, VAT1, VCAN, VCPIP1, VEZF1, VIRMA, VPS11, VPS13D, VPS16, VPS18, VPS26C, VPS33A, VPS35L, VPS50, VPS51, VPS53, VRK1, WAPL, WBP11, WDR11, WDR12, WDR18, WDR26, WDR3, WDR33, WDR36, WDR43, WDR44, WDR46, WDR5, WDR6, WDR75, WDR77, WDR82, WNK1, WNT5A, WRNIP1, WTAP, XAB2, XPC, XPO5, XPO7, XRCC5, XRCC6, XRN2, YAP1, YARS1, YARS2, YBX1, YBX3, YIPF4, YLPM1, YPEL5, YTHDC1, YTHDC2, YY1, ZC3H15, ZC3H18, ZC3H7B, ZC3HAV1, ZCCHC17, ZCCHC3, ZFP91, ZFPL1, ZFR, ZMIZ1, ZMYM2, ZMYND8, ZNF207, ZNF326, ZNF598, ZNF622, ZNF638, ZNF74, ZNF787, ZNFX1, ZNRD2, ZRANB2, ZW10, ZYG11B, ZZEF1

Column: 12964_2025_2361_MOESM3_ESM.xlsx-protein_DE_EVs_A375-Unnamed_23
Genes (1600): ABCB1, ABCC1, ABCC2, ABCC4, ABCC5, ABCD1, ABHD12, ABHD14B, ABHD17B, ABHD17C, ABI2, ABL1, ABLIM3, ABR, ABRAXAS1, ACAN, ACAT2, ACBD5, ACP1, ACSS2, ACTB, ACTG1, ACTN1, ACTN4, ACVR1, ACY1, ADAM10, ADAM15, ADAM17, ADAM9, ADCY3, ADCY9, ADGRE2, ADGRE5, ADGRG1, ADGRG6, ADH5, ADI1, ADPRS, ADSL, ADSS2, AFAP1L1, AFAP1L2, AFDN, AGAP3, AGFG1, AGO2, AHCYL1, AHNAK, AHSA1, AIDA, AK1, AK2, AKAP12, AKR1A1, AKR1C2, AKT2, AKT3, ALDH1A3, ALDH9A1, ALDOA, ALDOC, AMOT, AMOTL1, AMOTL2, AMY1B, ANAPC7, ANGEL1, ANKFN1, ANKH, ANKIB1, ANKRD13A, ANKRD13B, ANKRD13D, ANKRD44, ANKRD50, ANKRD6, ANLN, ANO1, ANO6, ANXA11, ANXA2, AP1B1, AP1G1, AP1M1, AP2A1, AP2A2, AP2B1, AP2M1, AP2S1, APC, APLP1, APOB, APOD, APOM, APP, APPL1, APPL2, ARAF, ARAP3, ARF3, ARF4, ARF5, ARF6, ARFGAP1, ARG1, ARHGAP12, ARHGAP17, ARHGDIA, ARHGEF11, ARHGEF39, ARHGEF40, ARIH1, ARIH2, ARL15, ARL2BP, ARL3, ARL6, ARMC6, ARPC2, ARPC4, ARPC5, ARPC5L, ARPP19, ARRB2, ART3, ASL, ASNS, ATG3, ATG4B, ATOX1, ATP11A, ATP11C, ATP13A3, ATP1A1, ATP1A4, ATP1B1, ATP1B3, ATP2B1, ATP2B4, ATP6AP2, ATXN3, AURKA, AURKB, AZGP1, AZI2, B2M, BACE2, BAG3, BAG5, BAIAP2, BAIAP2L1, BBS5, BCAM, BCAR1, BCAR3, BCL10, BCR, BID, BIN1, BIN3, BIRC5, BLMH, BLTP1, BLVRA, BMPR1A, BOLA2, BPNT1, BRK1, BROX, BSG, BST1, BST2, BTN2A1, C12orf57, C1orf21, C2CD5, C5, CAB39, CACNA2D1, CACYBP, CADM1, CADM4, CALCOCO2, CALD1, CALM1, CALML3, CAMK4, CAMP, CAND1, CAP1, CAPG, CAPN15, CAPN5, CAPN7, CAPS, CAPZA1, CAPZA2, CAPZB, CARHSP1, CARS1, CASK, CASKIN2, CASP14, CASP3, CASP7, CAST, CAT, CBFB, CBL, CBLB, CBR1, CBR3, CBS, CC2D1A, CC2D1B, CCDC102B, CCDC124, CCDC50, CCM2, CCNB1, CCNB2, CCNY, CCNYL1, CD109, CD276, CD320, CD44, CD47, CD55, CD58, CD59, CD63, CD74, CD81, CD9, CD96, CD99, CD99L2, CDC20, CDC27, CDC37, CDC42, CDC42BPA, CDC50A, CDCA8, CDH13, CDH19, CDH2, CDK1, CDK16, CDK17, CDK2, CDK4, CDK6, CDV3, CELSR1, CELSR2, CEMIP, CEMIP2, CENPE, CEP290, CEP41, CEP55, CETN2, CFAP36, CFAP97, CFL1, CFL2, CHMP1A, CHMP1B, CHMP2A, CHMP2B, CHMP3, CHMP4A, CHMP4B, CHMP5, CHMP6, CHRM3, CHURC1, CIAPIN1, CIB1, CIP2A, CIT, CKAP5, CKS1B, CKS2, CLASP1, CLDND1, CLIC1, CLIC4, CLINT1, CMPK1, CMTM7, CNBP, CNN3, CNNM2, CNNM3, CNNM4, CNOT12, CNP, CNPY2, COBL, COBLL1, COL18A1, COL19A1, COL4A2, COL6A1, CORO1A, CORO1C, CORO6, CORO7, COTL1, COX6B1, CPM, CPNE8, CPPED1, CRIP2, CRISPLD1, CRK, CRLF3, CRYL1, CRYZ, CSK, CSNK1A1, CSNK1D, CSNK1E, CSNK1G1, CSNK1G3, CSNK2A1, CSNK2A2, CSNK2B, CSPG4, CSRP1, CSRP2, CSTA, CSTB, CTDSP1, CTDSP2, CTHRC1, CTNNA1, CTNNB1, CTNND1, CTSZ, CTTN, CUEDC1, CUL1, CUL3, CUL5, CXADR, CYFIP1, CYLD, CYP27C1, CYRIB, CYTH2, CZIB, DAAM1, DAG1, DAPK3, DBI, DBN1, DBNL, DCBLD2, DCD, DCLK1, DCPH1, DCTD, DCTPP1, DCUN1D1, DCUN1D3, DDAH1, DDAH2, DDI2, DDR2, DDT, DDX3X, DENR, DEPDC7, DERA, DFFA, DGKZ, DHFR, DHX15, DIP2A, DIP2B, DIP2C, DLG1, DLG3, DLG5, DLGAP4, DMD, DMWD, DNAH6, DNAJB1, DNAJB2, DNAJB4, DNAJB6, DNAJC3, DNAJC5, DNAJC6, DNAJC7, DNASE1L1, DNM1, DOCK10, DPH1, DPH2, DPP3, DPP9, DSC1, DSG1, DSP, DSTN, DTD1, DTNB, DTX2, DTX3L, DUT, DVL2, DVL3, DYNLL1, DYNLL2, DYRK2, DYRK3, ECM1, ECT2, EDC3, EEF2, EEF2K, EFR3A, EFR3B, EGLN1, EHBP1, EHBP1L1, EHD1, EHD3, EHD4, EIF1, EIF1AX, EIF2A, EIF2B1, EIF3J, EIF4A1, EIF4A2, EIF4B, EIF4EBP1, EIF4H, EIF5A, EIF5A2, ELMO1, ELOB, ELOC, EMILIN1, EML2, EMP3, ENAH, ENO1, ENO2, ENSA, ENTR1, EPB41, EPB41L2, EPB41L3, EPHA2, EPHA3, EPHA4, EPHB1, EPHB2, EPHB3, EPHB4, EPN1, EPN2, EPS15, EPS15L1, EPS8, ERBB2, ERBB3, ERBIN, ERC1, ERCC6L, ERGIC1, ESD, ESPN, ETAA1, ETF1, EVA1B, EVI5L, EXOC3L2, EZR, FABP5, FAF1, FAH, FAM234A, FARP1, FAT1, FBXL20, FBXO22, FBXW11, FDPS, FGFBP2, FGFRL1, FH, FHOD1, FKBP1A, FKBP3, FKBP4, FLNA, FLOT1, FLOT2, FLRT3, FLT1, FLVCR1, FMNL2, FMNL3, FN1, FNBP1, FNBP1L, FNTA, FRA10AC1, FRMD4A, FRMD6, FRMD8, FSCN1, FST, FYN, FZD1, FZD6, FZD7, G6PD, GAB1, GABARAPL2, GALK2, GAPDH, GAS1, GAS7, GBE1, GBP1, GBP2, GCLC, GDI1, GDI2, GEN1, GGA1, GGA2, GGA3, GGCT, GGH, GGPS1, GIGYF2, GIPC1, GIT1, GJB1, GJC1, GLO1, GLOD4, GLRX, GLRX3, GM2A, GMFB, GNA11, GNA13, GNAI2, GNAI3, GNAO1, GNAQ, GNAS, GNAZ, GNB1, GNB2, GNB4, GNG11, GNG12, GNG2, GNG4, GNG5, GNPDA1, GNPNAT1, GOLGA7, GOLGA7B, GOT1, GPC1, GPC4, GPC6, GPHRA, GPI, GPRC5B, GPRIN1, GPSM1, GRB10, GRB2, GRK2, GRK5, GSDMA, GSDMD, GSK3A, GSK3B, GSN, GSS, GSTO1, GSTP1, GTPBP2, GTSF1, GUCD1, GULP1, HABP2, HAGH, HAPLN1, HAPLN3, HARS1, HBB, HEBP1, HEXA, HEXB, HGS, HIF1AN, HINT1, HIP1, HIP1R, HMCN1, HOMER3, HPCAL1, HPRT1, HRAS, HROB, HSD17B4, HSP90AA1, HSP90AB1, HSPA1A, HSPA2, HSPA4, HSPA8, HSPH1, HTRA1, HYCC1, HYPK, ICAM1, ICAM5, ICE1, IDE, IDH1, IDI1, IFFO2, IFT56, IGF1R, IGF2BP2, IGFBP3, IGFBP5, IGSF3, IGSF8, IKBKG, IL13RA2, IL16, IL1RAP, IMPA1, IMPA2, INCENP, INPP5A, INPP5F, INSR, IPO5, IPO9, IQGAP1, IQGAP2, IQGAP3, IRAK1, IRF4, IRGQ, IRS2, ISG20, ISOC1, IST1, ISYNA1, ITCH, ITGA1, ITGA5, ITGA6, ITGA9, ITGAV, ITGB3, ITGB8, ITSN2, JAK1, JAK2, JAM3, JCHAIN, JPT1, JPT2, JUP, KANK1, KANK2, KCNAB2, KCTD10, KCTD3, KCTD5, KEAP1, KHNYN, KIAA1549, KIAA1549L, KIDINS220, KIF11, KIF14, KIF15, KIF20A, KIF20B, KIF21A, KIF23, KIF2A, KIF2C, KIF3C, KIF4A, KIFBP, KIRREL1, KNSTRN, KPLCE, KPNA1, KPNA2, KPNA3, KPNA4, KPNA6, KPNB1, KRAS, KRIT1, L2HGDH, LACTB2, LAMA4, LAMB1, LAMC1, LAP3, LASP1, LATS1, LCP1, LDHA, LDHB, LDLR, LGALS1, LHFPL2, LIMA1, LIN7C, LLGL1, LMCD1, LOXL3, LOXL4, LPCAT2, LPL, LRATD2, LRCH3, LRP5, LRP6, LRP8, LRRC40, LRRC4B, LRRC57, LRRC8A, LRRC8D, LRRCC1, LRRFIP2, LRSAM1, LSAMP, LTA4H, LTBR, LTF, LUZP1, LYN, LYPLA1, LYPLA2, LYPLAL1, LYZ, LZIC, MACF1, MAD2L1, MAGEA4, MAGED1, MAGED2, MAP1LC3B2, MAP2K1, MAP2K2, MAP2K7, MAP3K2, MAP3K6, MAP3K7, MAP4K4, MAPK1, MAPK14, MAPKAPK2, MARCKSL1, MARK2, MARK3, MARVELD1, MATN2, MBP, MCTS1, MDH1, MDH2, ME1, MEF2D, MELTF, MEMO1, METTL26, MFAP2, MFGE8, MGAM2, MGP, MIA, MIA3, MICAL1, MICAL3, MICALL1, MICALL2, MIF, MINDY1, MINDY3, MINDY4, MINK1, MIS18BP1, MITD1, MLANA, MLF1, MLF2, MLPH, MMP14, MMP16, MMP2, MOB1B, MOB3A, MOB3C, MOV10, MPDZ, MPP1, MPP2, MPRIP, MPZ, MPZL1, MRI1, MRTFA, MSN, MSRA, MTAP, MTMR1, MTMR12, MTMR6, MTPN, MVB12A, MVB12B, MYD88, MYG1, MYH10, MYH14, MYL12B, MYL6, MYL6B, MYO18A, MYO1A, MYO1B, MYO1C, MYO1D, MYO1E, MYO3A, MYO5A, MYO6, MYO9B, N4BP1, NAA50, NADK, NAPA, NAPG, NAV1, NBR1, NCDN, NCK1, NCOR1, NCS1, NDE1, NDRG1, NDRG2, NDRG3, NDUFB4, NECAP2, NECTIN3, NEDD4, NEDD8, NES, NEU3, NF1, NF2, NFATC2, NFKBIB, NGFR, NHERF1, NHERF2, NHSL1, NIBAN2, NID1, NIF3L1, NIT1, NIT2, NME1, NME4, NMI, NOS1AP, NOTCH1, NOTCH2, NOTCH3, NPEPPS, NPLOC4, NPTN, NQO1, NR2C2AP, NRAS, NRDC, NRP2, NSFL1C, NUBP1, NUDC, NUDT15, NUDT16L1, NUDT4, NUF2, NUP214, NUP37, NUP88, ORAI1, ORC5, OSBP, OSBPL10, OSBPL7, OSTF1, OTUD6B, OTUD7B, PA2G4, PACSIN2, PACSIN3, PAFAH1B1, PAG1, PAGE2B, PAGE5, PAIP2, PAK2, PAK3, PAK4, PALM, PALM2AKAP2, PALS1, PALS2, PAM, PANX1, PAPSS2, PARK7, PARP10, PARP14, PARP9, PARVB, PATL1, PBDC1, PBK, PCBD1, PCBP2, PCDH1, PCDHB16, PCDHB2, PCDHB5, PCDHB6, PCDHGA10, PCDHGC3, PCMT1, PCOLCE, PDAP1, PDCD10, PDCD2, PDCD5, PDCD6, PDCD6IP, PDE8A, PDGFRB, PDLIM4, PDLIM5, PDXP, PEA15, PEBP1, PEF1, PELI1, PEPD, PEX19, PEX5, PFAS, PFDN2, PFDN4, PFDN5, PFN1, PFN2, PGAM1, PGD, PGK1, PGK2, PGLS, PGM1, PGP, PHACTR4, PHB2, PHGDH, PHLDA1, PHLDA2, PHLDB1, PHLDB2, PI4KA, PICALM, PIK3R1, PIN1, PIN4, PIP4K2A, PIP4K2B, PIP4K2C, PIP5K1A, PIR, PITHD1, PITPNA, PITPNB, PJA2, PKHD1L1, PKM, PKN1, PKN2, PKP3, PKP4, PLAA, PLAT, PLCB3, PLCD1, PLCG1, PLEKHA4, PLEKHD1, PLEKHO2, PLIN3, PLK1, PLOD3, PLP1, PLPBP, PLPP1, PLPP2, PLS1, PLS3, PLTP, PLXNA1, PLXNB1, PLXNC1, PMEL, PMM2, PNP, PNPO, POC1A, PPA1, PPAT, PPFIA1, PPFIBP1, PPFIBP2, PPIA, PPIH, PPIL1, PPM1A, PPM1B, PPM1F, PPP1CC, PPP1R12A, PPP1R14B, PPP1R16A, PPP1R18, PPP1R9B, PPP2R1A, PPP2R1B, PPP2R5A, PPP2R5D, PPP3CA, PPP3R1, PPP5C, PRC1, PRDX2, PRDX5, PRDX6, PREP, PREPL, PREX1, PRKACA, PRKAR1A, PRKAR2B, PRKCD, PRKCE, PRKX, PRNP, PROSER2, PRXL2B, PSAT1, PSEN1, PSMA2, PSMD5, PSMD9, PSME2, PSMF1, PSMG2, PSPH, PTGFRN, PTK2, PTK7, PTMA, PTMS, PTP4A1, PTP4A2, PTPA, PTPN11, PTPN14, PTPN23, PTPN3, PTPRA, PTPRF, PTPRG, PTPRJ, PTRHD1, PXDN, PXN, PYGB, PYGL, QDPR, QTRT1, RAB10, RAB11A, RAB12, RAB13, RAB14, RAB18, RAB1A, RAB20, RAB21, RAB22A, RAB23, RAB2A, RAB2B, RAB31, RAB33A, RAB34, RAB35, RAB38, RAB5A, RAB5B, RAB5C, RAB7A, RAB8A, RAB8B, RABEP2, RABGAP1L, RABGEF1, RABGGTB, RAC1, RACGAP1, RAD23A, RAD23B, RAE1, RALA, RALB, RANBP6, RANGAP1, RAP1A, RAP1B, RAP1GDS1, RAP2A, RAP2B, RAP2C, RAPGEF6, RASA2, RASA3, RASAL2, RASSF8, RBM27, RBM43, RBX1, RDX, RECK, RELA, RELCH, RELL1, REXO2, RGS19, RHBDF1, RHEB, RHOA, RHOB, RHOBTB3, RHOC, RHOF, RHOG, RHOQ, RHPN2, RIC8B, RILPL1, RIN3, RIPK1, RIPOR1, RND3, RNF114, RNF115, RNF126, RNF14, RNF149, RNF181, RNF214, RNF216, RNF31, RNPEP, RO60, ROBO1, ROCK1, ROCK2, RP2, RPAP2, RPAP3, RPS6KA1, RPS6KA3, RRAS2, RRM2, RSBN1L, RSPRY1, RTKN2, RTL8C, RTN4RL2, S100A1, S100A10, S100A13, S100A16, S100A2, S100A4, S100A6, S100A9, S100B, S1PR2, S1PR5, SACK1H, SBDS, SBF2, SBSN, SCARB1, SCP2, SCRIB, SCYL1, SCYL2, SDC2, SDC3, SDC4, SEC14L2, SEC23B, SEMA3B, SEPTIN11, SEPTIN2, SEPTIN6, SEPTIN7, SEPTIN8, SEPTIN9, SERF2, SERINC3, SERPINB1, SERPINB12, SERPINB6, SERPINB8, SERPINE2, SETDB1, SFRP1, SFT2D2, SGTA, SH3BGRL, SH3BGRL3, SH3BP5, SH3GL1, SH3GLB1, SH3KBP1, SH3PXD2A, SH3PXD2B, SH3TC2, SHCBP1, SHISA2, SHMT1, SHOC2, SHPK, SHROOM2, SIRPA, SKP1, SLC12A2, SLC16A1, SLC16A3, SLC16A6, SLC16A7, SLC19A1, SLC19A2, SLC1A4, SLC1A5, SLC20A1, SLC20A2, SLC23A2, SLC26A2, SLC26A6, SLC27A4, SLC29A1, SLC2A1, SLC2A3, SLC31A1, SLC38A2, SLC39A1, SLC39A10, SLC39A14, SLC39A6, SLC3A2, SLC44A1, SLC44A2, SLC4A2, SLC4A7, SLC52A2, SLC5A3, SLC5A6, SLC6A15, SLC6A8, SLC7A11, SLC7A5, SLIT2, SLITRK6, SLK, SMAD3, SMAD5, SMAP2, SMS, SMURF1, SMURF2, SMYD3, SMYD5, SNAP23, SNAP29, SNF8, SNTB1, SNTB2, SNUPN, SNX12, SNX17, SNX18, SNX30, SNX33, SNX4, SNX5, SOD1, SORBS2, SORD, SPARC, SPART, SPAST, SPATA2, SPC24, SPECC1L, SPRED1, SPRED2, SPRR2D, SPRY2, SPRY4, SPTLC2, SQSTM1, SRC, SRGAP2, SRI, SRPX, ST13, ST6GAL1, STAM, STAM2, STAMBP, STIP1, STK10, STK24, STK25, STK3, STK32B, STK4, STMN1, STOM, STRA6, STX10, STX12, STX2, STX3, STX4, STXBP1, STXBP3, SUMO2, SUSD5, SVIL, SVIP, SYAP1, SYNE1, SYNM, SYTL5, SZRD1, TAB1, TAB2, TAC1, TACC3, TAF2, TAGLN2, TAGLN3, TALDO1, TANC1, TANC2, TAOK1, TAOK2, TAOK3, TAX1BP1, TBC1D10A, TBC1D10B, TBC1D13, TBC1D24, TBC1D2B, TBC1D7, TBCA, TBCB, TBK1, TBL1XR1, TCAF1, TDRD3, TENM3, TFG, TGFA, TGFBR1, TGM3, TIAM1, TIGAR, TIMP1, TIMP3, TIPRL, TJP1, TJP2, TKFC, TKT, TM7SF3, TMA7, TMC6, TMEM237, TMEM47, TMEM51, TMOD3, TMSB10, TNC, TNFAIP1, TNFRSF10B, TNFRSF12A, TNFRSF21, TNIK, TNIP1, TNIP2, TNPO3, TNS3, TOLLIP, TOM1, TOM1L1, TOM1L2, TP53BP2, TP53I3, TPI1, TPM1, TPM2, TPM3, TPM4, TPMT, TPT1, TRAF4, TRAF7, TRAFD1, TRAPPC10, TRIM32, TRIM41, TRIM47, TRIM65, TRIOBP, TRIP12, TRPV4, TSG101, TSN, TSPAN13, TSPAN14, TSPAN4, TSPAN9, TTC1, TTC28, TTC7A, TTC7B, TTK, TTYH2, TTYH3, TWF1, TWF2, TXN, TXNDC17, TXNRD1, TYK2, TYMS, TYRO3, UACA, UBA52, UBASH3B, UBE2D1, UBE2G1, UBE2H, UBE2I, UBE2K, UBE2L3, UBE2L6, UBE2M, UBE2N, UBE2R2, UBE2V1, UBE2V2, UBE2Z, UBE3A, UBFD1, UBL3, UBL5, UBQLN1, UBQLN2, UBQLN4, UBTD1, UBTD2, UBXN1, UBXN6, UCHL3, UCHL5, UFC1, UFD1, UGP2, ULK3, UMAD1, UNC45A, UNK, UROD, USP13, USP5, USP6NL, USP8, UTRN, UXS1, VAMP5, VAMP7, VANGL1, VAV2, VBP1, VCP, VGF, VPS25, VPS26A, VPS28, VPS29, VPS36, VPS37B, VPS37C, VPS4A, VPS4B, VSNL1, VTA1, WARS1, WASF2, WASHC2A, WASHC2C, WASHC3, WASHC4, WASHC5, WASL, WDR1, WDR20, WDR48, WDR59, WDR91, WWP1, WWP2, WWTR1, XIAP, XPOT, XPR1, XYLB, YES1, YKT6, YOD1, YRDC, YTHDF2, YWHAB, YWHAE, YWHAG, YWHAH, YWHAQ, YWHAZ, ZC3H13, ZC3HAV1L, ZDBF2, ZDHHC18, ZDHHC20, ZDHHC5, ZDHHC8, ZFAND2B, ZFAND5, ZFAND6, ZFYVE19, ZG16B, ZNHIT2, ZPR1

Column: 12964_2025_2361_MOESM3_ESM.xlsx-protein_DE_EVs_M14-Unnamed_13
Genes (445): AAK1, ABCD1, ABCG2, ACOT7, ACSS2, ACTN1, ACTN4, ACTR10, ADAM17, ADD1, ADD3, ADSS2, AIMP1, AK1, AKR1B1, ALDH3A2, ALDOA, ANP32A, ANP32E, AP2A2, AP3S1, APEX1, API5, APMAP, ARAF, ARHGEF1, ARHGEF40, ARL3, ARRB1, ATE1, ATP6V1C1, ATXN2L, BAG3, BCAR3, BCCIP, BZW1, CALCOCO2, CALM1, CAND1, CAP2, CAPG, CARHSP1, CARM1, CARS1, CBL, CBX3, CCNB1, CD74, CDK11B, CDK6, CHD4, CKAP4, CKAP5, CLIP1, CLIP2, CNBP, COPS3, COPS8, CORO2A, COX6B1, CPSF3, CSRP2, CTPS1, CUL1, CUL3, CYCS, CYRIB, CYTH2, DCPH1, DDX1, DFFA, DHX29, DIAPH1, DIAPH2, DNAJC2, DNMT1, DPP3, DPP9, DRG1, DTYMK, DUSP12, ECE1, EDC4, EEA1, EEF1D, EEF1E1, EEF1G, EEF2, EFR3A, EIF1AX, EIF2A, EIF2AK2, EIF2S1, EIF2S2, EIF2S3, EIF3A, EIF3B, EIF3F, EIF3G, EIF3H, EIF3J, EIF3L, EIF4B, EIF4G1, EIF5, EIF5B, ELMO1, EMG1, ENO1, EPB41L2, EPHB1, EPHB2, EPHB3, EPPK1, EPRS1, EXOSC1, FAM91A1, FARSB, FH, FHOD1, FLII, FLVCR2, FMNL2, FMR1, FOSL1, FRMD8, FXR1, FXR2, FZD2, G3BP2, G6PD, GALE, GAS7, GBE1, GDI1, GEMIN5, GFM1, GGA2, GIGYF2, GLRX3, GMPPB, GMPS, GNG2, GOT1, GPS1, GSN, GSS, GSTM1, GUK1, HARS1, HDDC2, HDGF, HDLBP, HEXIM1, HM13, HMBS, HNRNPAB, HOOK3, HPCAL1, HSD17B11, HSPA14, HSPB1, HSPH1, HUWE1, ICE1, IDE, IFI16, IGF2BP1, IGF2BP2, IGF2BP3, ILKAP, IMP4, IMPA1, INPP5F, IRGQ, ITPA, KARS1, KCNN4, KIF5A, KIF5B, KLC2, LACTB2, LDHA, LDHB, LETM1, LGALS1, LMAN2, LMNA, LMNB1, LRATD2, LRIG1, LSM12, LTA4H, MAGED2, MAGOHB, MALT1, MARCKSL1, MAT2A, MAT2B, MEMO1, METAP2, MGP, MICAL3, MOB4, MRPL12, MRPL43, MRTO4, MSH2, MSH6, MT2A, MTREX, MYH14, NAA10, NAA15, NAA30, NAA50, NACA, NAE1, NAMPT, NAP1L1, NAP1L4, NARS1, NASP, NDRG1, NIBAN2, NIT1, NNMT, NPC1, NPM1, NQO1, NRBP1, NRDC, NT5C2, NUBP1, NUCLEOLIN, NUDCD1, OAT, OGFOD1, OSBPL10, OTUB1, P4HA1, PA2G4, PABPC1, PAFAH1B1, PAFAH1B2, PAFAH1B3, PAICS, PALM2AKAP2, PAPSS1, PAXBP1, PBDC1, PBK, PCNA, PCNP, PEA15, PEPD, PFDN6, PGLS, PKM, PLCG2, PLEC, PLEKHF1, PLIN3, PMM1, PODXL, PPFIBP1, PPIF, PPM1B, PPM1F, PPM1G, PPP1R14B, PPP1R7, PPP2R1B, PPP2R5D, PPP6R3, PRDX1, PRDX2, PRDX3, PRDX6, PREP, PREX1, PRKAR1A, PRKAR2B, PRKCA, PRKCI, PRMT3, PROM1, PRPS1, PRPS2, PRPSAP2, PRRC2C, PSMD5, PSME1, PSME2, PSPC1, PTMA, PTPN12, PTPN14, PTPN3, PTRHD1, PUF60, PUM2, PURA, PUS7, PYGB, QARS1, RABGGTA, RANBP3, RANGAP1, RAP1GDS1, RASSF2, RASSF8, RBM4, RBM8A, RECQL, RELL1, RHBDF2, RHPN2, RNH1, ROCK1, ROCK2, RPL12, RPL36AL, RPL38, RPLP0, RPP38, RPRD1A, RPS28, RPS6KA1, RRBP1, RRM2, RRM2B, S100A13, S100A2, S100A3, S100A4, S100A6, SARS1, SEC14L2, SEPTIN11, SEPTIN2, SEPTIN3, SEPTIN6, SEPTIN7, SEPTIN8, SERBP1, SERPINB8, SET, SH3BGRL3, SH3BP4, SH3BP5L, SH3GLB1, SH3KBP1, SHC1, SHOC2, SHROOM2, SLC12A4, SLC20A1, SLC2A1, SLK, SMC1A, SMC3, SMYD5, SNRPA1, SNX1, SNX2, SNX5, SNX6, SPAG1, SPAG9, SPATS2L, SPRR2D, SPRY4, SPTAN1, SPTBN1, SRC, SRP54, SRP68, SRPK2, STAT3, STAT5A, STAU1, STK25, STK26, STK4, STMN1, STRN, SYNCRIP, SYTL2, SYVN1, TALDO1, TARS1, TBCA, TBL1X, TBL1XR1, TBL2, TCEA1, TFAP2C, THEM6, THOP1, TJP1, TKT, TM7SF3, TNFRSF10B, TPMT, TRPV2, TRPV4, TTC39C, TUBB3, TXNL1, TXNRD1, U2AF2, UAP1, UBA2, UBA6, UBE2I, UBE2M, UBE2S, UBE3A, UBQLN1, UGDH, UGP2, UNC13D, UPF1, USP10, USP14, USP15, USP47, VASP, VBP1, VIM, WARS1, WDR43, WDR46, WDR77, WNK4, YWHAG, YWHAQ, YWHAZ, ZC3H15, ZCCHC17, ZFPL1, ZNF207, ZPR1, ZYX
